Paper: PMC6690814
Gene lists read by software from the paper's tables and supplementary files (Rummagene). Names were converted to human gene symbols, whatever the organism studied; row order is not kept.

Column: jmedgenet-2018-105532supp001.docx-0-Gene_Allele_Genotype
Genes (35): SIRPG CENPW TAGAP SH2B3 COBL ERBB3 CLEC16A IL10 PRKD2 GLIS3 CD69 IL2 IFIH1 CTSH CCR7 SMIM20 IL2RA ORMDL3 IL7R CTRB2 CD226 RGS1 CTLA4 PTPN22 IL27 PRKCQ PTPN2 RASGRP1 GAB3 SKAP2 BACH2 INS ZFP36L1 TLR8 TNFAIP3
